Paper: PMC5084817
Gene lists read by software from the paper's tables and supplementary files (Rummagene). Names were converted to human gene symbols, whatever the organism studied; row order is not kept.

Column: OBY-24-1471-s001.docx-0-Gene_Symbol
Caption: Supporting Information  Click here for additional data file
Genes (7): BACE1, GAPDH, IDE, IRS1, IRS2, PSEN1, PSEN2
